Paper: PMC8764096
Gene lists read by software from the paper's tables and supplementary files (Rummagene). Names were converted to human gene symbols, whatever the organism studied; row order is not kept.

Column: 41598_2021_Article_4736.nxml--Type_of_RAS-associating_protein
Caption: During mutational analysis, we found **1**  In rrDLBCL and rrTLy samples, 20 mutations were found in 16 different genes encoding for a RAS-associating proteinScoreGEFRASGRF1RASGRF2RASGRP3RASGRP4SOS1GAPRASA2RASA4RASAL2EffectorRALGDSRASSF1RASSF2RASSF9RGL2TIAM1
Genes (14): RASA4 RASGRP3 RASGRP4 RASSF1 SOS1 RASSF9 TIAM1 RGL2 RASGRF2 RASGRF1 RASAL2 RASSF2 RALGDS RASA2
